Paper: PMC5429836
Source: Rummagene, which extracts columns of genes from supplementary tables. Genes are given as human symbols even where the study used another organism, and not in the table's order.

Column: 41598_2017_Article_874.nxml--Unnamed_0
Caption: The detailed immunophenotypic characterization of the CHH-**1**  Immunophenotypic marker profiles of the original patient leukemia cells, CHH-1 cells and the tumor formed by CHH-1 cellsCD13CD14CD15CD1αCD16CD4CD8CD22CD23KappaLammdac-mycBcl-2Bcl-6CD123CyclinD1S100SOX11Ki-67
Genes (13): CD19, CD2, CD33, CD34, CD38, CD5, CD7, FCGR1A, KIT, MME, MPO, NCAM1, SDC1

Column: 41598_2017_Article_874.nxml--Unnamed_4
Genes (10): ANPEP, BCL2, CD14, CD22, CD4, CD8A, FCER2, FUT4, IL3RA, SOX11
